Gene lists read by software from the paper's tables and supplementary files (Rummagene). Names were converted to human gene symbols, whatever the organism studied; row order is not kept.

Genes (9): BPI, DOCK10, FOS, HRAS, IFNGR1, MAPK9, PIK3CG, TLR4, ZNF217
Column: oncotarget-08-108375.nxml--Gene_Symbol
Caption: °C for 5 min, followed by 40 cycles of denaturation at 95 °C for **3**  QRT-PCR primer listForwardAvBD2ZNF217BPIMAPK9PIK3CGDOCK10IFNGR1AVDTLR4MyD88NF-κBHRASFOSJun-Dβ-actin

Genes (139): ABCA1, ABCC4, ACOD1, ADD3, AGR3, ALDH1A3, ANG, ATG2B, ATP12A, BPI, BST1, BTBD9, C1QA, C1QB, C1QC, C7, CBX7, CCR2, CD28, CDH5, CELF2, CFHR2, CHORDC1, CKAP5, CRISP2, CXCL12, CXCL14, CYRIA, DCN, DICER1, DOCK10, DOCK2, ECM2, F13A1, FAM13B, FAP, FBLN1, FGF7, FGL1, FGL2, FST, GMFB, GNS, GOLIM4, GSTA3, HNRNPK, HPS5, ICOSLG, IFNGR1, IL13RA2, IL15, IL1R2, IL2RA, IL33R, IL4I1, ITGAV, ITPR2, JAK1, KIDINS220, LCAT, LCN8, LCP2, LECT2, LGMN, LMNB2, LRRC17, LTA4H, LTBP1, LUM, LY86, LYG2, MAPK9, MARCO, MBOAT2, MFAP5, MGAT4A, MGP, MKI67, MMP2, MMRN1, MTMR10, N4BP2, NID1, NUCB2, OGN, OLFML1, P2RY8, PAG1, PAK3, PCMTD1, PDGFRA, PDS5A, PDXK, PGAP1, PIK3CA, PIK3CG, PLA2R1, PLBD1, PLCXD1, PSEN1, PTGDS, PTPRJ, QKI, RAB27A, RASAL2, RBPJ, RDH10, RGS18, RPS6KA3, RPS6KA5, S100A9, SELENOP, SERPINB10, SERPINF1, SLC34A2, SLC6A6, SLK, SMCHD1, SPECC1L, SPINK2, SPTBN1, TAX1BP1, TCP11L2, TENT5C, TFRC, TGFBR1, TGFBR3, TGM3, TPR, TSPAN9, UBAP2, USF3, USP53, VNN1, ZEB2, ZFC3H1, ZMYND8, ZNF217, ZNF644
Column: oncotarget-08-108375-s002.xlsx-12h-up-Unnamed_1
Caption: upregulated at 36h and 75 DEGs (18 downregulated and 57 upregulated) at 72 h (**Supplementary Table 1**)

Paper: PMC5752450
